Paper: PMC9197469
Gene lists read by software from the paper's tables and supplementary files (Rummagene). Names were converted to human gene symbols, whatever the organism studied; row order is not kept.

Column: Table_2.docx-0-Gene
Caption: All primers have been synthesized by Sangon Biotech (Shanghai, China) and are listed in **Supplementary Table 2**  Click here for additional data file
Genes (5): CAVIN2, GAPDH, MT-CO2, RNF213, TIMP1

Column: Table_4.csv--The_differentially_expressed_genes_in_hemorrhagic_and_ischemic_MMD
Caption: of 633 hemorrhagic-ischemic DEGs (HI-DEGs) using the same criterion, as mentioned in the methods (**Supplementary Table 4**)  Click here for additional data file
Genes (617): ABCA2, ABCF1, ABL1, ABR, ACIN1, ACLY, ACTG1, ACTN4, ACTR3, ADD1, ADGRB1, ADGRL1, ADNP, AFF4, AHCYL1, AKAP12, AKAP8, AKT3, AMD1, ANKRD12, ANKRD17, ANP32B, AP2M1, AP3D1, APOLD1, ARF3, ARFGEF1, ARFRP1, ARGLU1, ARHGAP5, ARHGEF12, ARID1A, ARID4A, ARID5B, ARNT, ARPC2, ARPP19, ASH1L, ATF3, ATF4, ATN1, ATP1A2, ATP1B1, ATP2A2, ATP2B2, ATXN2, ATXN2L, AZIN1, BAZ1B, BAZ2A, BCL6, BCL9L, BCLAF1, BDP1, BICD2, BIRC6, BOD1L1, BRD10, BRD2, BRD3, BRD4, BRD7, BRINP1, BRSK1, BSG, BTAF1, BTG2, C11orf58, C11orf96, C3, CA10, CACNA1F, CACNG4, CADM2, CALM2, CALM3, CALR, CAMK2A, CAMK2N1, CAND1, CANX, CAPN2, CAPRIN1, CBX6, CCAR1, CCDC80, CCL2, CCN1, CCN2, CCND1, CCND2, CCNI, CCNL1, CCNL2, CCT3, CD81, CDC37, CDC42BPB, CDC73, CDKN1A, CDS2, CDV3, CELF4, CFL1, CHD3, CHLSN, CHMP4B, CIC, CIRBP, CLIP1, CLK1, CLTC, CNBP, CNOT1, CNOT2, CNP, COL18A1, COL1A2, COL6A1, COL6A2, COPG1, COX7C, CPE, CPEB4, CPSF1, CPSF6, CREBBP, CREBZF, CRK, CSDE1, CSNK1A1, CSNK1D, CSPG4, CST3, CTCF, CTNND2, CUL3, CXXC5, CYB5R3, DAG1, DAZAP1, DBN1, DDB1, DDX17, DDX24, DDX3X, DDX5, DDX6, DEK, DHX9, DLG4, DLGAP3, DLGAP4, DNAJA1, DNAJB1, DNAJB5, DUSP1, DVL3, DYNLL2, EDF1, EEF1B2, EEF2, EGR1, EGR3, EIF1, EIF2AK2, EIF3A, EIF3B, EIF4A2, EIF4G1, EIF4G2, EIF4G3, EIF4H, EIF5, EIF5B, ELFN2, ELL2, ENAH, EP300, EPAS1, EPB41L1, EPB41L2, EPC2, ERBIN, EWSR1, EZR, FAM193A, FAM193B, FASN, FAU, FBXO11, FBXO21, FBXO31, FBXW11, FCHSD2, FKBP4, FKBP8, FNBP1, FNDC3A, FOS, FOSB, FOSL2, FOXG1, FUBP1, FXR1, FYN, GADD45B, GDI1, GIGYF1, GIT1, GLG1, GLS, GLUD1, GNA12, GNAI2, GNAO1, GNAQ, GNAS, GOLGB1, GPM6B, GPX3, GRB2, GRIA2, GSN, GTF2F1, H3-3B, HDGF, HDGFL2, HECTD1, HERC1, HIF1A, HIPK3, HLA-B, HMGB1, HNRNPA1, HNRNPA2B1, HNRNPA3, HNRNPC, HNRNPD, HNRNPDL, HNRNPH1, HNRNPH3, HNRNPK, HNRNPM, HNRNPU, HNRNPUL1, HOOK3, HP1BP3, HSP90AA1, HSP90AB1, HSPA4, HSPA5, HSPA8, HSPA9, HSPD1, HSPH1, HTRA1, HUWE1, IGFBP5, IMPDH2, INF2, IQSEC1, IRAG1, ITM2B, IVNS1ABP, JMJD1C, JUN, JUNB, JUND, KCTD20, KDM6B, KIF1A, KIF5B, KLF9, KMT2D, KMT2E, KPNA4, KPNB1, LAMA5, LARP1, LENG8, LIMS2, LINGO1, LMNA, LONP1, LRP1, LRRC8A, LSAMP, LTBP3, LUC7L, MADD, MAN2C1, MAP1B, MAP4, MAP7D1, MAPK8IP3, MAPRE3, MARCHF6, MAT2A, MBNL1, MBP, MCL1, MDC1, MDM4, MED13, MED13L, MEF2D, METAP2, MFAP1, MIB1, MINK1, MKRN1, MPHOSPH8, MPRIP, MRFAP1, MSL1, MT2A, MTA2, MTCH1, MTHFD2, MTPN, MTSS2, MYH10, MYH9, MYO18A, MYO9B, N4BP2L2, NACAD, NAMPT, NAP1L1, NAV2, NCKAP1, NCOA1, NCOR1, NDEL1, NDFIP1, NDUFS1, NEFM, NFASC, NFAT5, NFE2L1, NFIB, NFIX, NIPBL, NKD1, NLGN2, NOLC1, NOTCH1, NOVA1, NPEPPS, NR2F2, NR4A1, NR4A3, NRXN1, NRXN2, NSMF, NUDC, NUFIP2, OLFM1, OS9, P4HB, PABPC1, PACS2, PAFAH1B1, PAPOLA, PBX1, PCBP2, PCDH1, PCDH17, PCDH7, PCDH9, PCF11, PCM1, PER1, PFN2, PHF14, PHRF1, PICALM, PIP4K2B, PKD1, PKM, PLEC, PLEKHG3, PLP1, PLXNB2, PNISR, PNN, PODXL2, POLR2A, POU3F3, PPIG, PPM1A, PPM1G, PPP1CB, PPP1R15A, PPP1R18, PPP1R9B, PPP2R2A, PPP3CB, PPP6R2, PRRC2A, PRRC2B, PRRC2C, PRRX1, PRUNE2, PSD, PSMC3, PSMD2, PTEN, PTGES3, PTMS, PTPN23, PUM1, PURA, PURB, PYGB, QKI, QRICH1, RAB10, RAB21, RAB6A, RAB7A, RABEP1, RAC1, RAI1, RBBP7, RBCK1, RBFOX2, RBM25, RBM5, RBMX, RC3H2, RERE, RFX7, RHOA, RHOB, RIMKLB, RIMS1, RIMS2, RNF10, ROCK2, RPL10, RPL12, RPL14, RPL15, RPL21, RPL23, RPL27A, RPL3, RPL31, RPL32, RPL35, RPL37, RPL37A, RPL4, RPL6, RPL7, RPL7A, RPLP2, RPS11, RPS18, RPS19, RPS2, RPS20, RPS25, RPS27A, RPS3, RPS3A, RPS6, RPS8, RRBP1, RSRC2, RTN4, SCAF4, SENP6, SEPTIN2, SEPTIN7, SEPTIN8, SERBP1, SERINC1, SET, SETD2, SETD5, SF1, SF3B1, SFPQ, SGSM2, SH3PXD2A, SHANK3, SIN3B, SKI, SKIL, SLC12A4, SLC24A3, SLC25A6, SLC38A2, SLC44A1, SLC7A5, SMARCA4, SMARCC2, SMARCD3, SMC1A, SMG1, SNAP25, SNRNP70, SOBP, SON, SORT1, SOS1, SP1, SPAG9, SPEN, SPTBN1, SREK1, SRP14, SRPK2, SRRM1, SRRM2, SRRT, SRSF11, SRSF4, SRSF5, STAG2, SUMO2, SYT1, TACC1, TAF7, TAOK1, TAOK3, TCERG1, TCF25, THBS1, THRA, TIMP2, TIMP3, TJP1, TLK1, TM9SF3, TM9SF4, TNC, TNRC18, TNRC6A, TNRC6B, TNRC6C, TOB2, TOP2B, TPR, TRIM33, TRIM44, TRIM8, TSPYL2, TUBA1B, TUBB, TUBB4B, TULP4, TXNIP, U2AF2, UBAP2L, UBC, UBE2D3, UBE2G2, UBE3A, UBR5, UBTF, UBXN1, UBXN4, UHRF1, USP22, USP34, USP5, USP7, USP8, USP9X, VAMP2, VAPA, VASH1, VPS11, WAC, WASL, WBP2, WDR26, WDR6, WNK1, WSB1, XPC, XRCC6, XRN2, YBX1, YBX3, YPEL5, YTHDC1, YTHDF3, YWHAB, YWHAE, YWHAG, YWHAH, YWHAQ, YWHAZ, ZBTB16, ZBTB18, ZBTB4, ZC3H13, ZC3H7B, ZCCHC14, ZCCHC24, ZEB2, ZFAND5, ZFC3H1, ZFP36, ZFP36L1, ZFR, ZMIZ1, ZMYND11, ZNF148, ZNF207, ZNF451, ZRANB2

Column: Table_3.xlsx-Sheet1-Gene_Symbol
Caption: were mainly related to mitochondrial function, extracellular matrix (ECM), angiogenesis, immune, and inflammatory response (**Supplementary Table 3**)  Click here for additional data file
Genes (514): A2M, ABI3BP, ADH1B, AFF1, AGAP2, AHNAK, ALCAM, AMOTL2, ANGPT1, ANGPTL1, ANKRD50, ANO6, ANTXR1, ANTXR2, ANXA2, APOD, AQP4, ARC, ARHGAP10, ARL5B, ASPNAT, ATCAY, ATF3, ATF4, ATL2, ATL3, ATP11C, ATP13A3, ATP2B2, B2M, B3GNT2, BCAN, BCAS1, BICC1, BIRC2, BIRC3, BNC2, BNIP2, BSN, BST2, BTF3, C1QTNF7, C1R, C1S, C1orf198, C3, C7, CA5B, CACNB3, CALD1, CAMK2N1, CAP1, CAPNS1, CASKIN1, CASQ2, CAV1, CAV2, CAVIN2, CCDC80, CCL2, CCNL1, CD248, CD55, CD93, CD99, CDC37L1, CDC42EP1, CDK5R1, CFH, CHD1, CHL1, CHMP1B, CHRAC1, CLIC1, COL14A1, COL15A1, COL1A1, COL1A2, COL6A3, COL8A1, COXFA4, CPED1, CPLX2, CPXM2, CREG1, CREM, CRTAP, CSDE1, CSGALNACT2, CTNNAL1, CTNND2, CX3CL1, CXCL12, CXCL2, CYBRD1, DAB2, DACT1, DAP, DBNDD1, DCN, DDN, DDX21, DDX3X, DIRAS2, DIXDC1, DKK2, DNAJB4, DNM1, DNTTIP2, DOCK11, DPYD, DSG2, DSP, DUSP5, DYRK2, ECM2, ECRG4, EDN3, EDNRA, EEF1A2, EFEMP1, EGR1, EGR2, EIF2S3, EIF4A1, ELAVL3, ELF1, ELOB, EMP1, EMP2, EPS8, ERF, ERG, ERRFI1, ETS2, F13A1, FAIM2, FAM107A, FAM114A1, FAT4, FBLN1, FBLN2, FBLN5, FBN1, FBXL16, FBXL5, FGL2, FMO2, FN1, FOSB, FOXC2, FRZB, FSTL1, FZD4, GABRA1, GADD45A, GATA6, GBP1, GBP2, GEM, GFAP, GIT1, GJA5, GLIPR1, GNAI3, GNAO1, GNG12, GNG7, GOLPH3, GPC6, GPR37L1, GRIA4, GRIN1, GSN, GUCY1A1, H2AC6, HBA2, HBB, HCN2, HECA, HES1, HEXIM1, HLA-A, HLA-B, HLA-C, HLA-E, HNRNPA1, HNRNPAB, HNRNPF, HNRNPH2, HNRNPH3, HNRNPU, HSPB6, ICAM1, ID3, IER2, IER3, IFI16, IFNGR1, IGFBP3, IGFBP4, IGFBP5, IGFBP6, IK, IL13RA1, IL6, INMT, IQCN, IQGAP1, IRF1, ITGA1, ITGA5, ITGB1, ITGBL1, ITPRIPL2, JCAD, JUN, KIF5A, KLF3, KLF4, KLHDC8A, KPNA4, LAPTM4A, LEPR, LGALS1, LHFPL6, LIX1L, LPL, LRRFIP1, LSM14A, LTBP2, LTBP4, LZIC, MAGED2, MAN1A1, MAP2, MAP3K20, MAP7D3, MBNL1, MCL1, MEOX2, MEPCE, MGP, MID2, MIER1, MITD1, MLC1, MMP2, MMRN2, MPEG1, MPP7, MRC1, MRPS6, MT-ATP6, MT-CO1, MT-CO2, MT-CO3, MT-CYB, MT-ND1, MT-ND2, MT-ND3, MT-ND4, MT-ND4L, MT-ND5, MT-ND6, MXRA8, MYADM, MYL12A, MYLIP, MYOF, MYOM1, NABP1, NAMPT, NCAM2, NEFL, NEFM, NET1, NFE2L2, NFIL3, NFKBIA, NFKBIZ, NNMT, NOP53, NOTCH2, NPM1, NPNT, NPTX1, NR4A1, NR4A2, NRP1, NSA2, NSG2, NUS1, OLFML2A, OLFML2B, OSMR, OST4, OTUD1, PABPC4, PACSIN1, PAIP1, PANX2, PARM1, PAWR, PCDH18, PCF11, PCLO, PCSK1N, PCYOX1, PDCD4, PDE3A, PDK4, PDLIM1, PDLIM5, PECAM1, PELI1, PGM5, PGRMC2, PHF13, PHLDB2, PHYHIP, PHYHIPL, PLEKHA4, PLEKHG2, PLS3, PLSCR4, PLXDC2, PODN, PPP1R10, PPP1R15A, PPP1R15B, PPP1R2, PPP3R1, PPP6C, PRELP, PRG4, PRIMPOL, PRKAA1, PRKD3, PRRX1, PRSS23, PTGS2, PTMA, PTPRB, PTPRZ1, RAB3A, RAB8B, RANBP3L, RAP1A, RASL11A, RBFOX3, RELL1, RERGL, RESF1, RILPL2, ROCK1, ROR1, RPL10, RPL11, RPL12, RPL14, RPL18, RPL18A, RPL19, RPL21, RPL23, RPL23A, RPL24, RPL27, RPL27A, RPL28, RPL29, RPL3, RPL32, RPL34, RPL35A, RPL36, RPL37, RPL37A, RPL38, RPL39, RPL5, RPL7, RPS11, RPS13, RPS16, RPS19, RPS24, RPS25, RPS26, RPS27, RPS3A, RPS5, RPS8, RPS9, RRAGA, RRAS, RSU1, S100A11, SAV1, SCD, SCRT1, SDC2, SELENOM, SEMA3C, SEMA4A, SEPTIN10, SEPTIN4, SERPINF1, SERTAD1, SEZ6L, SFRP2, SH3D19, SH3PXD2A, SHANK1, SKIL, SLAIN2, SLC1A3, SLC25A53, SLC2A3, SLC38A2, SLC4A4, SLC7A2, SMAD9, SMCHD1, SNAI2, SNAP25, SNCAIP, SNCB, SNRPF, SNX33, SNX6, SOCS3, SOD2, SOD3, SOX8, SOX9, SPCS3, SRCIN1, SRGN, SRSF4, SRSF5, SRSF6, SRSF7, STEEP1, STOM, STX1B, SUCLG2, SULF1, SULT4A1, SWAP70, SYF2, SYN1, SYP, SYT1, TAF15, TAGLN2, TBR1, TBX15, TBX18, TENT5C, TGFB1, TGFBR2, THBD, TIMMDC1, TIMP1, TM4SF1, TM9SF3, TMEM50B, TMEM59, TMPO, TMTC1, TMX1, TNFAIP3, TNR, TNXB, TOMM7, TOPORS, TPRN, TPT1, TRAM1, TRIM38, TSPAN2, TSR2, TUBB, TUBB1, TUBB4A, TXNIP, UACA, UAP1, UBA2, UBAP1, UQCRB, UTRN, VAMP3, VASP, VCAM1, VGLL3, VMP1, VSNL1, WASF2, WDR82, WIPF1, WTAP, WWC2, WWTR1, XBP1, XPA, XRN2, YBX3, ZBTB10, ZFP91, ZNF426, ZNG1A

Column: Table_3.xlsx-Sheet1-Ensembl_ID
Caption: were mainly related to mitochondrial function, extracellular matrix (ECM), angiogenesis, immune, and inflammatory response (**Supplementary Table 3**)  Click here for additional data file
Genes (501): A2M, ABI3BP, ADH1B, AFF1, AGAP2, AHNAK, ALCAM, AMOTL2, ANGPT1, ANGPTL1, ANKRD50, ANO6, ANTXR1, ANTXR2, ANXA2, APOD, AQP4, ARC, ARHGAP10, ARL5B, ASPNAT, ATCAY, ATF3, ATF4, ATL2, ATL3, ATP11C, ATP13A3, ATP2B2, B2M, B3GNT2, BCAN, BCAS1, BICC1, BIRC2, BIRC3, BNC2, BNIP2, BSN, BST2, BTF3, C1QTNF7, C1R, C1S, C1orf198, C3, C7, CA5B, CACNB3, CALD1, CAMK2N1, CAP1, CAPNS1, CASKIN1, CASQ2, CAV1, CAV2, CAVIN2, CCDC80, CCL2, CCNL1, CD248, CD55, CD93, CD99, CDC37L1, CDC42EP1, CDK5R1, CFH, CHD1, CHL1, CHMP1B, CHRAC1, CLIC1, COL14A1, COL15A1, COL1A1, COL1A2, COL6A3, COL8A1, COXFA4, CPED1, CPLX2, CPXM2, CREG1, CREM, CRTAP, CSDE1, CSGALNACT2, CTNNAL1, CTNND2, CX3CL1, CXCL12, CXCL2, CYBRD1, DAB2, DACT1, DAP, DBNDD1, DCN, DDN, DDX21, DDX3X, DIRAS2, DIXDC1, DKK2, DNAJB4, DNM1, DNTTIP2, DOCK11, DPYD, DSG2, DSP, DUSP5, DYRK2, ECM2, ECRG4, EDN3, EDNRA, EEF1A2, EFEMP1, EGR1, EGR2, EIF2S3, EIF4A1, ELAVL3, ELF1, ELOB, EMP1, EMP2, EPS8, ERF, ERG, ERRFI1, ETS2, F13A1, FAIM2, FAM107A, FAM114A1, FAT4, FBLN1, FBLN2, FBLN5, FBN1, FBXL16, FBXL5, FGL2, FMO2, FN1, FOSB, FOXC2, FRZB, FSTL1, FZD4, GABRA1, GADD45A, GATA6, GBP1, GBP2, GEM, GFAP, GIT1, GJA5, GLIPR1, GNAI3, GNAO1, GNG12, GNG7, GOLPH3, GPC6, GPR37L1, GRIA4, GRIN1, GSN, GUCY1A1, H2AC6, HBA2, HBB, HCN2, HECA, HES1, HEXIM1, HLA-A, HLA-B, HLA-C, HLA-E, HNRNPA1, HNRNPAB, HNRNPF, HNRNPH2, HNRNPH3, HNRNPU, HSPB6, ICAM1, ID3, IER2, IER3, IFI16, IFNGR1, IGFBP3, IGFBP4, IGFBP5, IGFBP6, IK, IL13RA1, IL6, INMT, IQCN, IQGAP1, IRF1, ITGA1, ITGA5, ITGB1, ITGBL1, ITPRIPL2, JCAD, JUN, KIF5A, KLF3, KLF4, KLHDC8A, KPNA4, LAPTM4A, LEPR, LGALS1, LHFPL6, LIX1L, LPL, LRRFIP1, LSM14A, LTBP2, LTBP4, LZIC, MAGED2, MAN1A1, MAP2, MAP3K20, MAP7D3, MBNL1, MCL1, MEOX2, MEPCE, MGP, MID2, MIER1, MITD1, MLC1, MMP2, MMRN2, MPEG1, MPP7, MRC1, MRPS6, MXRA8, MYADM, MYL12A, MYLIP, MYOF, MYOM1, NABP1, NAMPT, NCAM2, NEFL, NEFM, NET1, NFE2L2, NFIL3, NFKBIA, NFKBIZ, NNMT, NOP53, NOTCH2, NPM1, NPNT, NPTX1, NR4A1, NR4A2, NRP1, NSA2, NSG2, NUS1, OLFML2A, OLFML2B, OSMR, OST4, OTUD1, PABPC4, PACSIN1, PAIP1, PANX2, PARM1, PAWR, PCDH18, PCF11, PCLO, PCSK1N, PCYOX1, PDCD4, PDE3A, PDK4, PDLIM1, PDLIM5, PECAM1, PELI1, PGM5, PGRMC2, PHF13, PHLDB2, PHYHIP, PHYHIPL, PLEKHA4, PLEKHG2, PLS3, PLSCR4, PLXDC2, PODN, PPP1R10, PPP1R15A, PPP1R15B, PPP1R2, PPP3R1, PPP6C, PRELP, PRG4, PRIMPOL, PRKAA1, PRKD3, PRRX1, PRSS23, PTGS2, PTMA, PTPRB, PTPRZ1, RAB3A, RAB8B, RANBP3L, RAP1A, RASL11A, RBFOX3, RELL1, RERGL, RESF1, RILPL2, ROCK1, ROR1, RPL10, RPL11, RPL12, RPL14, RPL18, RPL18A, RPL19, RPL21, RPL23, RPL23A, RPL24, RPL27, RPL27A, RPL28, RPL29, RPL3, RPL32, RPL34, RPL35A, RPL36, RPL37, RPL37A, RPL38, RPL39, RPL5, RPL7, RPS11, RPS13, RPS16, RPS19, RPS24, RPS25, RPS26, RPS27, RPS3A, RPS5, RPS8, RPS9, RRAGA, RRAS, RSU1, S100A11, SAV1, SCD, SCRT1, SDC2, SELENOM, SEMA3C, SEMA4A, SEPTIN10, SEPTIN4, SERPINF1, SERTAD1, SEZ6L, SFRP2, SH3D19, SH3PXD2A, SHANK1, SKIL, SLAIN2, SLC1A3, SLC25A53, SLC2A3, SLC38A2, SLC4A4, SLC7A2, SMAD9, SMCHD1, SNAI2, SNAP25, SNCAIP, SNCB, SNRPF, SNX33, SNX6, SOCS3, SOD3, SOX8, SOX9, SPCS3, SRCIN1, SRGN, SRSF4, SRSF5, SRSF6, SRSF7, STEEP1, STOM, STX1B, SUCLG2, SULF1, SULT4A1, SWAP70, SYF2, SYN1, SYP, SYT1, TAF15, TAGLN2, TBR1, TBX15, TBX18, TENT5C, TGFB1, TGFBR2, THBD, TIMMDC1, TIMP1, TM4SF1, TM9SF3, TMEM50B, TMEM59, TMPO, TMTC1, TMX1, TNFAIP3, TNR, TNXB, TOMM7, TOPORS, TPRN, TPT1, TRAM1, TRIM38, TSPAN2, TSR2, TUBB, TUBB1, TUBB4A, TXNIP, UACA, UAP1, UBA2, UBAP1, UQCRB, UTRN, VAMP3, VASP, VCAM1, VGLL3, VMP1, VSNL1, WASF2, WDR82, WIPF1, WTAP, WWC2, WWTR1, XBP1, XPA, XRN2, YBX3, ZBTB10, ZFP91, ZNF426, ZNG1A

Column: fnmol-15-881954.nxml--Unnamed_0; fnmol-15-881954.nxml--Unnamed_1
Caption: CAMK2N1, KIF5A, NRXN1, and OLFM1 were the top five genes that were significantly decreased (**Table 3**)  Top 10 upregulated or downregulated sex-specific DEGs in MCA samples in women patients with MMDENSG00000109610ENSG00000123358ENSG00000125534ENSG00000106624ENSG00000179820ENSG00000146278ENSG00000124942ENSG00000164692ENSG00000160888ENSG00000115461ENSG00000169862ENSG00000162545ENSG00000155980ENSG00000179915ENSG00000130558ENSG00000070808ENSG00000149970ENSG00000196876ENSG00000058404ENSG00000196220
Genes (20): AEBP1, AHNAK, CAMK2A, CAMK2B, CAMK2N1, CNKSR2, COL1A2, CTNND2, IER2, IGFBP5, KIF5A, MYADM, NR4A1, NRXN1, OLFM1, PNRC1, PPDPF, SCN8A, SOD3, SRGAP3
